Paper: PMC8830008
Gene lists read by software from the paper's tables and supplementary files (Rummagene). Names were converted to human gene symbols, whatever the organism studied; row order is not kept.

Column: 40104_2021_Article_669.nxml--Genes
Genes (12): CALB1, TRPV5, SLC34A1, SLC34A3, SLC17A4, CYP24A1, TRPV6, THRA, PTH1R, OCLN, VDR, SLC34A2
